Source: Rummagene, which extracts columns of genes from supplementary tables. Genes are given as human symbols even where the study used another organism, and not in the table's order.

Genes (5): BDNF, CCL2, IL6, NGF, RPL32
Column: fnsys-16-884260.nxml--Primer
Caption: free of primer dimers or other anomalous products. Oligonucleotide primer sequences are listed in **Table 2**  Primer sequences for real time qRT-PCRBDNFNGFVEGFaaVEGFabIL-6CCL2L32

Paper: PMC9072830
